Paper: PMC9816938
Gene lists read by software from the paper's tables and supplementary files (Rummagene). Names were converted to human gene symbols, whatever the organism studied; row order is not kept.

Column: CPR-56-e13336-s001.docx-7-TF_name
Caption: with fresh FBS‐free medium for 10 h, and then TGF‐β1 (#P01137; Novoprotein) and SB431542 (#**S1**)  FIGURE S1 Construction of the TGF‐β1‐mediated DElncRNA–DEmRNA regulatory network. (A, B) DElncRNA–DEmRNA regulatory networks based on trans‐acting (A) and cis‐acting (B) regulation mode, respectively. The rectangles and triangles in the networks indicate lncRNAs and mRNAs. The up‐ and downregulated genes are presented in red and blue, respectively. FIGURE S2 Knockdown efficiency detection. (A‐E) Identification of the inhibition efficiency of different siRNAs that specifically targeting MSTRG.29961.1 (A), MSTRG.26643.2 (B), MSTRG.102217.11 (C), MSTRG.10023.1 (D), and MSTRG.18362.7 (E) by qRT‐PCR (n = 3). The siRNAs labeled in red font were chosen for the following research. Data were shown as mean ± SEM with three independent replicates. P values were calculated by an unpaired Student's t‐test, *P < 0.05 and **P < 0.01. FIGURE S3 Identification of the TGF‐β1‐mediated DElncRNA–DEmiRNA–DEmRNA ceRNA network in porcine GCs. The rectangles, circles, and triangles in the ceRNA networks indicate DElncRNA, DEmiRNAs, and DEmRNAs, respectively. The up‐ and downregulated genes are presented in red and blue. The size of nodes indicate the corresponding degrees in the network. FIGURE S4 Identification and characterization of the pig TEX14‐IT1. (A) The full‐length sequence of pig TEX14‐IT1 was identified by RACE assays. Three exons of TEX14‐IT1 were shown in different colors (exon1, red; exon 2, black; exon 3, blue). (B) Schematic annotation of TEX14‐IT1 with associated UCSC Genome Browser tracks depicting genomic locus, H3K27Ac modification, and mammalian conservation. (C, D) The subcellular location of TEX14‐IT1 in porcine GCs was predicted by Lnclocator 2.0 (C) and verified by nucleus‐cytoplasm isolation (D). The expression levels of U6 and GAPDH were used as the markers for nucleus and cytoplasm, respectively. FIGURE S5 SMAD4 has no effect on the transcription of TEX14, the host gene of TEX14‐IT1. (A) Identification and characterization of the core promoter of pig TEX14‐IT1. The binding motifs of crucial TFs within the core promoter of TEX14‐IT1 were indicated underlined. The SBE1 with “GTCTG” motif was shown in red and SBE2/3 with “GTCT” motifs were indicated in green. (B) The effects of SMAD4 on the promoter activity of pig TEX14 were detected by luciferase activity assays (n = 3). (C) The levels of TEX14 transcript (FPKM) in porcine GCs after knockdown of SMAD4 according to the RNA‐seq data. (D) The effects of SMAD4 on the expression levels of pri‐TEX14 and TEX14 in porcine GCs were detected by qRT‐PCR assays (n = 3). Data in B and D were shown as mean ± SEM with three independent replications. TABLE S1. The oligonucleotides used in this study. TABLE S2. The primers used for qRT‐PCR assays TABLE S3. The DElncRNAs in TGF‐β1‐treated porcine GCs TABLE S4. The targets of DElncRNA in porcine GCs treated with TGF‐β1 TABLE S5. GO terms that DElncRNAs were signifi [...]
Genes (36): BARHL2, ELF5, FOXD2, GSC, GSC2, HIF1A, HLTF, HOXA10, HOXA13, HOXD13, ID4, KLF16, KLF5, MEIS1, MGA, NFAT5, NFATC2, NFIC, NFIX, OTX1, OTX2, PITX3, RHOXF1, RUNX1, SMAD4, SNAI2, SOX10, SP1, SPIB, TBX1, TBX4, TBX5, TCF3, TCF4, TEAD1, ZBTB18
